Paper: PMC6135963
Gene lists read by software from the paper's tables and supplementary files (Rummagene). Names were converted to human gene symbols, whatever the organism studied; row order is not kept.

Column: Table_3.XLSX-GnRH2_locus-Gene
Caption: Supplementary Table **S3**  Chromosomal locations of gene orthologs in the synteny analysis of the GnRH loci. All human gene names in the table are approved HGNC symbols and the genes from other species have been given the name of their human orthologs. Chromosomal locations of genes are expressed in bp. Blanks represent genes that have not been found in the current genome databases. Non-syntenic genes are in gray  Click here for additional data file
Genes (9): PTPRA, UBN1, SMOX, PANK2, LZTS3, OXT, RNF24, MAVS, UBOX5

Column: Table_3.XLSX-GnRH3_locus-Gene
Genes (9): MKI67, DOCK1, GLRX3, FOXI2, EBF3, MGMT, INSYN2A, PTPRE, CLRN3
